Paper: PMC12494855
Source: Rummagene, which extracts columns of genes from supplementary tables. Genes are given as human symbols even where the study used another organism, and not in the table's order.

Column: 41598_2025_6129_MOESM1_ESM.xlsx-Supp_Table_1-Unnamed_2
Genes (13): ATRX, TERT, H3-3A, IDH2, EGFR, IDH1, BRAF, CDKN2A, NF1, PTEN, TP53, SMARCAL1, H3C2

Column: 41598_2025_6129_MOESM1_ESM.xlsx-Supp_Table_2-Hugo_Symbol
Genes (8): PTEN, IDH1, H3-3A, ATRX, NF1, TERT, TP53, EGFR
